Paper: PMC9385264 (part 1 of 2)
Gene lists read by software from the paper's tables and supplementary files (Rummagene). Names were converted to human gene symbols, whatever the organism studied; row order is not kept.

Column: NIHMS1828071-supplement-8.xlsx-Enriched_TFBS_details-Gene
Caption: TFs that showed female-biased expression, most of which have been associated with pro-apoptotic function (**Table S9**)
Genes (26): ZBTB7A, E2F6, YY1, HEY2, ETV5, SP9, ASCL1, BHLHE40, ZNF148, EGR1, HIF1A, EBF3, TCF4, KLF3, SP3, EGR4, KLF9, KLF10, SP4, KLF4, REST, SP5, CTCF, ZBTB7C, HES5, KLF11

Column: NIHMS1828071-supplement-8.xlsx-ESR1-gene_symbol
Caption: TFs that showed female-biased expression, most of which have been associated with pro-apoptotic function (**Table S9**)
Genes (2425): QTGAL, ALKBH4, DCUN1D3, R3HDM4, DAB1, ZP1, ASAH1, KCNJ16, DENR, CARF, TYW2, LONP2, IL13RA1, EXOSC9, MAP2, TNFSF11, CD4, TMPO, KIAA1549L, CTDP1, RIMBP2, TSLIG1, MNS1, SUGP2, TXNDC15, IBSP, NTAN1, FSD2, COX6C, RBM46, UBE3B, DAPL1, PTAFR, BORCS7, SLC37A1, EIF2AK3, INO80B, SLC6A12, PPP1R12B, B3GNT2, MIOX, ARHGAP27, MRPL21, RSPO3, USP40, MRPL11, EWSR1, SMCR8, TRABD2B, VAMP3, PELP1, SNX24, NLGN3, ANAPC11, RHEB, SF3B3, AFG3L2, PSMB4, IFNLR1, DCDC2, ZDHHC5, JARID2, GUCA1B, SEL1L3, RIF1, NGRN, ARFGEF1, MKRN2, SDSL, PPM1J, PEBP4, STK32A, RSPH4A, TMEM41B, PLEKHH2, MED19, NEUROD2, CTTNBP2, PXDC1, BUD23, GIPC3, SLC25A12, MPP2, MAP4K4, AANAT, CHIC1, TBX1, MMAB, REG4, PSMC3IP, MFN2, PPP6R3, CERS6, TRUB2, POU3F2, CDIP1, MYBBP1A, ZNF512B, DUSP19, FBXL18, INSRR, CTU2, RGS11, FNDC4, PDPR, DDX5, ABCA12, CREB3L1, IGHMBP2, BOD1L1, SF3B5, TCP11L2, CNOT6, CLTC, DDX31, FST, SNX5, CLK2, DHX40, MEGF6, FKBP3, PYGB, TRAPPC10, JOSD2, PARP8, GBX2, SRP14, RHBDF1, PAX6, GFM1, HECTD1, METTL15, SSR1, MANSC1, SCAMP3, CMTR2, CCDC92, PPT2, TOMM22, KLF12, ABHD15, E2F4, ZNF511, MED8, PPIP5K2, ZFPM1, IRAK2, LOXHD1, VEGFA, LAMTOR1, DMAC1, LGI1, SHC2, APPL2, MED14, CAPN5, TUBGCP2, NMB, GJB1, NCOA6, TMEM100, CLDN12, RPS19, SLC38A9, FBXO30, THNSL2, OMP, CHAF1A, C3, DMTN, ACTR8, STT3B, PRELID3B, COPG2, CPNE2, FZD10, TEX261, GRK3, SEC22C, ATP8A2, LPAR4, RPL36, TMEM260, PIPOX, GTPBP4, USP45, MARCHF1, CRYGN, CKM, ZNF804A, MIMS1, EXOC3L1, ISCA1, SHE, ACSF3, PTRH1, ANGPT1, GATA4, SDC1, XPA, JAK3, AQP5, SLC12A1, TRDMT1, COL4A1, RYR2, DTX4, NEMP2, PRTG, COL4A2, HNRNPR, DCUN1D1, SLC9A6, TAPBP, YES1, STRAP, TMED5, STK11IP, RBM28, IL18R1, DNALI1, NT5M, PIK3C2A, PERCC1, TJAP1, ACAA1, SLC35C1, CALHM6, TRAF5, EGFL7, SGSM1, PIM3, TEC, PLXNA2, PCTP, TNNT1, TRIM55, NKAP, NKX2-2, DGKZ, SLC60A2, ABCC3, HSPA12A, TIRAP, VCAM1, CRABP2, LRRC3C, CFAP43, PLEKHG1, JMJD1C, UCKL1, HLX, DTX1, PHKA1, B4GALNT1, MYO18B, USP25, NEDD4L, GALT, PCYT2, MRPL16, ZNHIT2, KCNN3, ATP7A, SMARCAL1, METTL21A, IKBIP, ISCA2, LRMDA, MMD, GRIK1, ADAMTSL5, SERF1A, AVEN, CPNE8, IL12B, WHAMM, ATP5F1C, LPCAT3, ANO9, HEPH, RPL17, RASSF2, ITPKB, VIPAS39, CD74, ANKS4B, GPHN, MRC2, STAT6, KLHL12, PPP2R3A, WNT3A, CSRNP1, TNNI2, PPP1R15B, PTPN9, RFWD3, TAF10, PMM2, ALKBH8, SMC1B, VASH1, CD99, TLN1, GPR171, DOT1L, CCDC73, EPAS1, TULP1, GNAO1, RND3, GSTK1, CEP131, PRPF38A, PLPPR1, SPA17, OXCT1, ARHGEF37, CNIH1, MAP3K11, APBB2, FARP1, CUEDC2, FRMD8, CSNK2A1, YWHAZ, SBK1, TRIM32, ARF6, RASSF1, NAA15, SDK2, IFT22, EIF3A, SGTA, SNAP29, CLDN14, SMARCE1, MRPS6, DR1, G2E3, SNUPN, TRIM24, TMEM52B, CNOT4, DHX35, GDPGP1, FAM20A, TRAIP, PAXIP1, HSPG2, NAA50, ARHGAP36, ARHGEF39, KCNH2, MARCHF2, CIBAR1, PCSK4, VPS13D, ILK, THAP4, CCL28, SYT16, ST6GALNAC4, ERLIN2, CD38, SFMBT2, GCK, PJA2, SMAD7, MIB2, DLX4, SNIP1, RASD1, TEKT3, MT-ND1, OTP, SPG7, SNX25, QKI, RBFOX1, PDCL3, NIBAN2, ARID3A, ZNF593, GNAT1, BICC1, CRLF3, LAT2, EMC8, ADSL, DNAJC18, TSPAN10, PTPN7, RPN2, MCUB, JDP2, VRK2, EPHA6, MRPS23, PRRX2, PDZK1, AMOT, SNORC, ITSN2, FKBP15, MCRIP2, PIGM, RTEL1, DDX49, MAPK8IP2, KIF2A, GJA1, METTL9, BCHE, MSS51, WASHC1, ZHX3, HSD17B3, HSDL2, MIDEAS, DLGAP4, ATOH1, POP1, BLVRB, NDUFA5, ASB16, SLC41A1, SH3GL1, TK1, CFAP70, ANAPC15, DRC7, NSUN4, TYSND1, VOPP1, TFAP2E, ADAM9, AATF, ABLIM1, CCDC27, TCIRG1, UBE3D, RRM2, VKORC1L1, DCBLD2, KIF1B, CHST3, RNF149, PKN2, FAM151B, KLF2, PTRH2, TSC22D2, NOL12, KCNAB1, RALGAPA2, ATP5F1B, FHIP1A, RGS16, PTPN11, VAMP4, ADGRB1, ATP2C1, PCARE, ATAD5, LPCAT2, SUCNR1, RFX2, ZNHIT6, ORC5, CRIP2, GNPNAT1, MANEA, PCOLCE, AIFM1, TMEM62, SLC16A4, CC2D2A, NHSL2, ZFC3H1, RIDA, PLCD4, ZC3H13, DCAF6, SLC35E3, UTP3, ST3GAL4, MAMLD1, HERPUD1, APC2, CTSZ, FGF5, CHMP4C, GPX3, DQX1, FLNB, SNX21, CHCHD6, GNGT2, LECT2, RNF215, CTCFL, RNF166, STAC, RAB3IP, TMEM250, SPIRE2, GCNT2, HOOK3, B3GNT7, CCNE2, PIGU, SHISA4, CCDC141, TAF12, RPL35A, ITPR3, ZBTB33, ARHGAP20, EEF1B2, KLHL2, ATP5MF, DPP8, PROX1, ACAT1, PITPNB, BBX, MOCS1, BMP3, HHIPL2, NAA16, ZWILCH, CRTC2, NDUFAF7, HP1BP3, MDGA2, SH2D5, ABR, GRAMD2B, CIAO3, COL24A1, PCOLCE2, HMX2, NR1H4, ZNF710, PLTP, PTAR1, CSF2RB, TMOD1, MYOC, FOXP4, LRRC31, OXSR1, BBS9, PPP2R2A, ABL1, ITGB3, NDUFA12, SLC9A5, SHB, BARHL2, ESRRB, ITGA2B, DNA2, ARF3, BTF3, ESCO1, FLOT1, AKNA, SUGT1, TTC29, ANKRD28, VMP1, LGALS8, RAB11FIP4, PFKL, DLK2, C2CD4C, ANP32A, CADPS, GTF3C6, EFR3A, TUT7, INSM1, NAA60, TRIM33, RCC1, COL7A1, NPM1, KLHL31, SH3TC1, ATP5MJ, DNAJC10, MED24, SNRK, RELL1, TSTD3P, ASTE1, NDC1, AQP2, HHIP, GEMIN5, IL4I1, LONP1, RAPH1, CLPX, NUDT8, FAM221A, HMCES, PLXNA1, DDX52, ZDHHC7, CDON, NEIL2, AURKAIP1, NFX1, HIPK4, THAP5, METTL4, TAF1D, DBF4B, GFAP, CACNA1G, RWDD1, SIRAL1, ZCCHC17, PIH1D1, COX7B, HBE1, PHLDA2, UGCG, SHPRH, GAS7, SYNCRIP, BCL11A, SRXN1, TNFRSF25, CHN1, SNRPD3, CEP85L, DPF3, VSIR, ATP1B3, KBTBD8, ZNF280D, SHMT1, FAAP20, NME2, C8B, FANCM, DNAJA3, APLN, DTYMK, VAPA, HSPBAP1, COMMD3, ATP2A3, PRDM10, CP, IGFBP7, PTPN12, LHX8, HNRNPA3, PCGF2, CCDC15, FHDC1, ZFP64, VAT1, SYNM, MAT2A, HCN2, LAMC3, PIGX, TBC1D22A, NOC2L, ABTB1, SPG21, TOR1AIP2, PTBP2, LRRC8D, NDUFA6, PRPF19, ARFRP1, MC1R, CREG1, CHEK1, ATP6V1H, AHR, EFNA3, SIAH2, SLC34A1, TMEM144, ADAP1, BCLAF3, SLC24A1, SESTD1, COL14A1, CLCN6, GLI1, KASH5, SMC3, PIK3CB, YBX1, MMGT1, GPC1, SNAPC4, ADNP, MBNL1, ZSWIM1, BCL2L1, IFT81, FH, MARCHF6, MED7, LAD1, BRICD5, MMUT, DSG2, RNF139, AP5M1, GRHPR, CAMK2N1, COL4A3, L3MBTL1, ARHGAP22, VIP, SH3RF2, CIPC, NFATC1, MYO16, UQCR11, FKBP1B, KIAA1958, CHTOP, NT5DC1, C1QL3, KAT6B, ABCD3, DPP9, UCK2, ELOB, AIG1, NSF, FBXO47, DHRS13, IFI30, FA2H, HAP1, TMEM18, SHISA7, DSP, DENND6A, GRAMD2A, ENTPD1, INCENP, TIMP2, DTNBP1, HEMGN, AEN, PRKAB2, ROMO1, BNIP3L, STEAP1, MGST1, CHTF8, RETSAT, CACTIN, NT5DC3, CFAP210, ARHGAP32, HHIPL1, FRRS1, PLEC, CPE, PSMB2, WIPF3, GLRA1, TRPM5, PGF, ACOX2, EPDR1, SNAP47, SNTG1, COPE, RC3H2, CLDN10, TRPS1, ATRIP, STYK1, SNED1, CLCC1, IL17RE, SRF, RELL2, UBE2D1, STK11, ANKRD35, MRPS21, MMP24, HYPK, CHAC2, WAC, UCK1, SFRP4, ALKBH1, IGF2R, DNASE2B, ZSWIM8, ANKS1B, ADGRG2, PROM1, LRRC30, PGAM1, UCHL1, HMG20B, L3MBTL2, SLC43A3, ZMYND10, SLC66A1, SBF2, LRRC39, TH, CISH, CALM2, ALPK3, SLC39A7, STX1A, HSD11B2, CDC42EP3, DTNA, IKBKB, ADD3, MTO1, GNAI3, CPXM1, PKNOX2, EDF1, AQP8, CYTH1, CDK6, FLRT2, TYW5, YKT6, FUT7, RNF214, DENND11, GSG1, TBP, ST6GAL2, RB1, SLCO3A1, SLC26A5, KCNT1, RAN, RAMAC, MAFF, GPN1, ACOT12, WIPF2, RAD51AP2, TM2D3, SLC12A9, SMYD1, LDB2, LAMB2, DNAJC15, TMEM114, TBX10, MGME1, ZFYVE1, ZNF142, TMEM87A, ORC1, DOHH, TOLLIP, HACD1, XRCC2, MPL, PTK7, MIDN, GID4, SASH3, OTOR, CNGB3, IMPG2, R3HCC1L, RAB9B, DIRAS3, GMNN, KLF10, ECM1, CRYGS, TTI2, FAN1, ATP6V1F, GLRX2, RIT1, ATP5PD, DGKI, PLK3, IRAK1BP1, ZBTB8A, MAPK12, NFS1, MAU2, SLC5A7, GALNT11, AOAH, DTD1, ANTXR1, CALB2, SP8, CPLANE2, MATN1, TPH1, PSME4, DCAF15, AKAP5, STIM1, FAM168A, CAMSAP1, LDB1, BTF3L4, NOX4, H2AZ2, LHX9, CARS2, TNNC2, UBE2K, IL1R1, GABRP, FSHB, TMEM65, GABRB1, LCOR, CDC20, R3HDML, DBX2, BCL7A, KIZ, FANCC, MRPL27, ZBTB34, NEK11, EPB41L2, SLC35E1, SCML2, BIVM, MEF2A, EMG1, MTA3, LEMD3, MAPKBP1, POLR1F, PARM1, CCDC124, SHISA8, P2RY4, SEPTIN11, DCTN3, NUDT3, TBC1D14, WEE2, PHB1, CPT1B, PLEKHA2, POLD4, MIEF2, RIPOR2, PRDM12, PLA2G6, MISP, GUCA1A, TRAPPC4, RASEF, CHRM3, METRNL, GLRB, MRTFB, MDH1B, DACH2, CD84, NDUFC1, BDP1, MOB2, SLC4A3, TSN, NDRG4, CHKA, POLE2, FBXL13, FABP2, DOK6, ZNF644, STX8, SENP8, NEFL, LYPD1, PER2, DLX3, TFAP4, MET, GPX2, FOXRED1, THOP1, CA14, ABCG1, CTPS1, RAB11A, MEGF10, TMPPE, YARS1, CRACR2A, LCK, LSS, LMO7, GRB14, CARM1, TMEM64, SMYD3, KCMF1, PPCDC, GDF1, NPR1, PIK3CG, TM2D2, DYNLL2, POC1B, POU3F1, HIC1, DDOST, TNKS, OFD1, ASB12, TMEM109, ZMAT5, GRSF1, OSBPL9, THRA, PRDX1, RIPPLY1, NUP107, CNTNAP5, SNTB2, LRRC58, FAM117B, ATP6V0A4, PEPD, CAMKK1, STAM2, SYCE3, SLC25A3, PLEKHM1, ADAMTSL3, SVBP, MAIP1, UBE2QL1, CREB3, SLC6A14, STXBP3, RIPK2, BORCS5, SLC7A4, TMEM198, TIMM29, MRM1, WNT7A, OPRD1, CAMK4, MGST3, TNFRSF21, SLC49A4, UNC93B1, ADORA2B, ADSS1, TMEM192, FKBP14, S1PR1, CHD3, HPSE, CNBP, PTPDC1, JADE3, SLC23A1, PTER, NDUFA9, COLEC11, U2AF1, COL16A1, FEM1B, ALPK2, TIMM17A, LMLN, RHO, SLC16A1, RGS7BP, ADNP2, NR3C1, FAM135A, GUCD1, GSN, ARHGAP45, ZFYVE16, PP2D1, AVPR1B, CCNG1, MAPK8IP1, RPP25L, SDHAF2, TPD52L2, CCDC93, ARHGAP28, MGAT5B, HCK, R3HDM2, TMEM230, GPR62, EXTL3, TTLL4, ERMN, NEURL2, UBE2D3, TMEM14A, MCFD2, ZFAND1, SH3BGRL3, PDLIM2, CCDC88C, JPH2, LRRC17, CYTL1, ITGB1, SLC41A2, ATP5MC3, NXPH1, ANAPC10, TCF24, TF, HOXB3, MXD1, FAM174B, MTMR11, PLA2G10, ZNF512, PIAS4, UBQLN1, RABL3, CCM2L, MLH1, PLEKHB2, UBXN11, ACKR2, RAC1, PPM1F, SKAP2, MINDY1, CDK5R2, ZNF609, PGAP3, UPP2, HAPLN3, SLC10A7, NDUFB6, PRDM6, ANKRD49, KCNJ15, TRAPPC2, PRL, DOK3, RPP14, HNRNPUL2, IMPDH1, MTTP, USP44, CRY2, TNFRSF18, CSTF2, TCN2, GDNF, PAM, EGFLAM, DUSP28, COPS5, GATA5, DHDH, CLYBL, LDLRAP1, OSR2, SASS6, VPS25, RPS12, CBFB, ADGRA3, MCCC1, PRRT1, INSR, CAP2, NDST2, LANCL1, ANO1, DDX41, NOP2, PDK4, SLC27A3, ZC3H7A, DSCC1, UBR2, SLC4A2, FCER1G, GPLD1, ADD1, KCNB2, FAM43A, ENHO, DDN, PHF6, PARP16, CUTC, POLR3GL, MSI1, OGFOD2, DNAH10, SALL1, ANPEP, GPRC5C, EGR3, LRP1, ACOT8, SLC12A7, PEX13, CNOT1, PLPPR4, CDPF1, PYCR1, METTL23, ABHD3, EHMT2, VPS13C, CRTAM, ATP9B, GOLGA4, RTN4RL1, NCEH1, SNRNP25, IP6K3, UBR5, ZRSR2, CSF1, L3HYPDH, LIMCH1, MYH15, LAMB3, RNFT2, HSPH1, SCYL2, DDRGK1, FGFRL1, GTF2E1, APOA1, CLTA, HACD3, NTSR1, RPS8, PITX1, SAMD10, ENTREP3, NDRG1, PRC1, POLD2, PRDM13, SLIT2, ING1, NOL11, ATG4B, WDR59, GAS6, OCLN, STX19, PDXK, SEPTIN5, SACK1B, HTATIP2, OGG1, WDR7, UBE3A, EPB42, ARMH4, MLEC, IL17C, AK2, CAMP, MYL6, BRCC3, SRL, DRD2, NT5C3A, PDCD2L, FMNL2, ADGRA2, RPAP3, HADHB, AUP1, SDHD, ZC3H12A, PES1, DYTN, MPV17L2, FASTK, XIRP2, TAS1R3, MTRF1, EPHA8, RPS19BP1, TNS1, FREM1, RAB13, CCDC122, COL6A2, COL11A1, MEIG1, MEX3A, LDLRAD4, S1PR3, CHD6, NEK8, CSRNP2, TGFBR3, FANCD2, ARHGAP18, EPHX1, MARCO, TSPAN18, ZNF384, NUMA1, NIPAL2, GABPB1, SFSWAP, SLC6A9, CHRDL1, MDK, SLC35F2, FSD1, FGR, PWP2, MLX, CTPS2, PSMA5, STARD5, PREB, SLC25A48, MRPL10, NXPH3, PTEN, HTR2C, TAFA1, TCF20, RNMT, SMOC1, PDCD5, PTPRE, LCORL, SUGCT, PLCG2, PHLDB1, JAK2, MTMR2, RASIP1, IGF2BP2, FAM184B, LIN9, RGCC, UBE2L3, MAPK11, MECP2, PDCD1, RRM1, TCF15, SHISA9, HYI, SPART, CREB1, TPD52L1, ADM2, CRYZ, AXIN1, INKA1, SH3PXD2B, MATN3, PRKAG3, NDUFAF6, TRAF3, CSPP1, SAP30BP, DDX43, MAN2B2, UBAP2L, RNFT1, FASN, NUMB, NFAM1, EPS8L3, RRP12, LNX2, MIER2, CETN3, VIRMA, FAM135B, MPLKIP, GPR107, LMOD2, TNFRSF6B, PGAM5, PPP1R37, EPB41L5, DENND4B, GTPBP2, GLB1, AFDN, TRMT2B, CDK5RAP1, TIPARP, NSMAF, NALCN, EEF1A1, GPATCH8, ATP6V1C1, GRIA1, SLC31A1, MALT1, LMTK1, PREP, PAOX, TPX2, SRP54, REEP1, SOX14, FAM110A, DCUN1D4, PRDX3, TRAF3IP2, FAM222A, DKC1, NEFH, RPN1, CNTFR, RBBP4, HTR6, CPSF1, SYNGR3, SLC46A3, NXPH4, MAP3K20, ST7L, PTGS1, NDUFB8, JUP, ATM, SMARCC2, TMEM117, MAD2L2, AHSA1, MARS2, XCR1, CDYL, MIGA2, SPOCK3, ATG9B, RGS18, GPX8, RBM8A, ZNF608, PDRG1, CLCN2, MYOG, SIX1, RSF1, IRAG2, PNPLA4, CREB3L2, PHGDH, RICTOR, DUSP8, CD8A, MRPL38, RNF38, TPBG, GPATCH4, THY1, SLC38A1, CBY1, CLEC19A, BSDC1, IRF8, FZD4, SRCIN1, CELSR1, FASTKD2, MICOS10, KMT2D, PUS1, PSMA7, HMGCS1, TTC7B, FIBCD1, MTCP1, ARHGEF4, INHA, SHISAL1, MCU, ZNRF1, NKX2-6, SHISA6, GHRH, DGKD, KLHL11, CHST11, ASMTL, SPOUT1, ARL6IP4, EXT1, RAF1, UBA52, AMER2, TBC1D8, RHBDF2, KCNK5, DNAJB6, DUS1L, WDR76, CMTM3, CPNE9, INHBB, HPS1, TSPAN1, STK35, IFT20, CAPN8, KHDRBS3, JUND, HDAC5, TRIM63, MAL2, MED10, EFHD1, DBX1, PPP3R1, ING5, FABP3, KPNA2, KCTD6, NAA38, ERMARD, HPD, RD3L, POGZ, MLST8, BPGM, TADA1, UNC50, AKAP7, RFLNA, PGC, CNKSR1, BPTF, TRIM46, TLX2, KCNG1, TDG, MSL3, NR1D2, SEC31B, MAPK14, METTL1, PHTF2, OST4, HERC3, DGAT2, DEPDC4, UBALD1, JMJD4, HCN3, DIRAS1, CA6, RPLP0, TBC1D1, TMEM59L, TLR5, RERG, SYPL2, BSND, NPY1R, AHNAK2, NRK, MAP1LC3B, DNAH12, MLYCD, PEX5, GATD3, UNC5A, NEK10, ABHD12B, COG3, EXOC8, SLC25A1, MRPS35, TBC1D5, ADARB1, TRPM2, HIVEP1, HTRA2, MUC16, CCDC152, ITPA, ERO1B, AKAP11, VPS36, LRIG2, ARFGAP2, PLCG1, LEP, LRRC73, SH3D19, ETAA1, IDI1, FLT4, ATP5IF1, GNG4, WDR89, PHF5A, TRPT1, GLI3, DNAJB5, MINDY3, MAML1, PWWP3A, NHP2, ZNF704, RCL1, APBB3, FGF1, ATG101, CACNA1E, ADAMTS6, RPL6, KLF15, SCARF2, PKIB, GRB7, CCDC177, LMNA, GDF5, NDUFAF3, ALYREF, RAB3B, ARMC10, CCDC80, BTBD9, YWHAH, ANKRD6, AVPI1, CKAP2, SUSD6, INTS14, SOX9, CSNK1A1, CHPF, LRRC57, GPX1, CCZ1, ATG4A, RIMKLB, PM20D2, PHF10, IFRD2, NUP160, MRPL53, MAP2K5, PCF11, SUFU, IGSF3, NSMF, ADAMTS19, MAP3K19, ZNF341, STX18, EDA2R, AP5Z1, OTX1, GNS, STAR, OTOP3, RSPO4, VPS52, TNPO1, SPHK1, USH1G, CYCS, USP16, TOMM6, NUBP1, IQCE, RECQL5, INTS8, HAS3, HDAC3, TMEM209, GINS3, DUSP5, CRBN, GRAMD1C, MBOAT1, RBL2, TNFRSF13B, PIGT, MFAP3, TPP1, B3GALNT2, ISLR, ANKRD55, RABGAP1, NCDN, METTL8, KCNA10, PTPRK, OTX2, TRAF2, MYO9A, CHSY3, FBXL20, SKI, GRM1, TMEM35A, SVOP, ZGPAT, FDXACB1, XKR6, CLASP1, CEP135, VIL1, MGAT4B, GAS2L2, ERGIC1, RNF26, CSNK1G2, ADGRB3, RPS25, MPST, PDSS1, ATP11A, CDH17, SLC26A4, RRN3, SIAE, FAM114A1, DHX32, HAUS2, RGS13, RAG1, NKX3-1, PPP1R27, CDR2, SH3RF1, PI15, SIN3A, MYBL2, COG2, PRSS12, SLC35B3, CCDC91, TMEM258, OS9, TMEM60, RPS6KL1, FAM114A2, GALNT4, FHOD1, TXNL1, MAG, GOLGA7B, ANKRD54, SRPRA, LRRFIP1, TTF2, SDC3, LRRN2, PDLIM7, RNF182, TRMT13, CCDC77, SELENOH, TBC1D9B, PALD1, ANKRD40, CNIH3, FBXL17, RAB3GAP1, TPPP, MINAR1, EXOC5, CCKBR, RNF121, VGLL4, RPS9, PRUNE1, ACSL4, ATAD2, SMARCAD1, ACOT9, ALKBH5, KIAA0586, TMEM200A, VPS51, SSNA1, CDHR4, LAMP3, CDK5R1, SLCO2A1, ELF3, KRTCAP2, TRAM2, KDELR2, MED18, CGA, CENPQ, CSF1R, DYRK4, CYFIP1, STARD13, COMMD10, CNRIP1, BGLAP, RPL14, UPP1, TNFAIP1, TMSB4X, RPL18, COMMD9, POP5, DPYSL3, AGL, BRAT1, TMEM269, UBE2R2, TRPC3, JKAMP, SRP68, UTP14A, CCNY, DNAJC19, LMF1, PEX10, RPL27, SNAI1, GYG1, EPS15, KAT2B, APOC3, SYNGR2, ATP5F1E, PROX2, CD40, P2RX1, NF1, PITHD1, NRROS, DHRSX, DPH1, ATP8B3, KLHL29, SCRN1, PSMG4, GRPEL1, USP30, TDP2, TRIM3, GLIS2, MIP, PMVK, PPRC1, ADGRG1, EVX2, DNAI2, HOGA1, TRIL, SGMS1, MAD2L1BP, TTC4, TBC1D30, REST, SCARF1, NECTIN4, IER3, ARHGEF7, SMIM15, PFN1, STMN3, IPO5, AKAP17A, AVPR1A, UTP4, LAMP1, COQ4, TUBB1, IFNG, SBSPON, CMC4, ANOS1, SDE2, ZNF648, TYMS, BAMBI, SURF4, CCNQ, KCTD2, GRAMD4, ZBTB7A, LYRM1, PRKRIP1, STARD4, BDH1, KIAA0319L, PIP4P2, NAT8, CSPG4, ZNF598, AKAP14, NDUFB10, DENND2A, XKR8, PCDH12, MINPP1, RAI14, ROGDI, CFAP65, NOBOX, MUSK, CAMK1D, TTC5, BLOC1S6, TMEFF2, TRIM65, VDAC1, RCN3, CNOT7, HAUS1, NRN1L, CCDC18, DIXDC1, GIN1, KCNA1, UPRT, TNIP2, NDUFS1, ID1, ATP9A, PHACTR3, DRG2, SCAMP1, DERL3, DLL1, SMIM14, MRPL9, DUSP4, SOCS3, BRDT, P2RY6, RASAL1, PRUNE2, SHROOM4, CD40LG, ERLIN1, ATPSCKMT, DET1, IKZF5, ANGPT4, UBTD2, GRK6, ABRAXAS2, LRCH3, JMJD6, NPLOC4, ADAM17, LAMP2, ADAM19, CDK8, TXNDC5, MCEE, POC1A, RITA1, SIK1, DNAL4, TLCD4, EIF3B, MCM6, DENND2C, PIWIL1, NET1, PTPRR, PCNX1, AP2B1, NDC80, PSMF1, ARHGAP12, ZFYVE26, WDSUB1, CHCHD10, FBXW4, MYCBPAP, ACO2, OTOP1, PLLP, CSTB, PHACTR2, NME8, GPR85, PRDX6, UQCR10, RPL26L1, NSG1, SLF2, UPF1, SLC39A11, BLOC1S2, BIRC5, EIF1B, PCCB, LMBR1, NIFK, MTMR12, EPS8, GALNT6, TRPC4, IBTK, RADIL, NLN, ATPAF2, ITPRID2, MOXD1, ZC3H12C, PTPRT, GNB4, WDR26, PRIMA1, PCP2, MTM1, SUGP1, LYRM9, ELP2, PDSS2, LAMC2, SEC11C, WDR75, RAB11FIP5, OSCP1, SLC15A2, FZD8, NDST4, BTAF1, IGSF5, TMEM222, CAST, KIN, MGAT2, B3GNT4, GBF1, ASAP3, GPR37, CAPZB, GPD1L, LIPT2, CIB1, HMGCL, CDC7, MED15, RGS7, CYTH3, HSD17B7, FAM124B, CCDC63, SARM1, DDX54, SMIM20, STARD10, APLNR, ANKRD2, CIB2, USF1, GCNT4, PTX4, SLC25A42, PRRT3, NEIL1, CUL2, CAPZA1, WWP2, NCKIPSD, HAUS7, CEBPZ, WNT4, DRAXIN, ASPM, PUS10, TGM4, KCNK1, AUH, B4GALT6, IGSF9, SRD5A3, GBX1, USP10, MPHOSPH10, DCX, CLUH, RPL5, CINP, IRX6, PRKAR1B, INSC, SLC6A7, ATP5F1A, PEX26, FAM171B, HOXB5, SLC5A6, SETD2, C1R, PRG2, ABHD14B, PPP2R3B, TANGO2, COMMD6, CCDC14, RPL4, VCF1, IPO9, KDM4A, MPZL1, HR, SPRTN, PDE6G, SLC30A2, HTRA1, MKS1, SCP2, ANKRD34A, GTPBP8, ABCA2, TOMM5, MSANTD4, HOXB4, RAMP1, IRAG1, RWDD2B, PANK4, KCTD5, UBA5, ALOX5AP, PPIB, RPH3A, DMXL1, CACNG5, NAE1, MXRA5, POLDIP3, POPDC1, DALRD3, KCNJ13, SRPX2, TTBK1, TCOF1, OTOG, UBE2G2, AADAC, ADGRL4, LMOD1, ABHD14A, TSHZ3, TRAF4, AP3S2, FBXO8, APAF1, IDH3A, ORM2, C1QL1, AMPH, NR0B1, NPTX2, SIDT1, ESRP1, SLTM, GADL1, NLK, PGR, ECHDC2, ANGEL1, DCTN5, PSMG1, EXOC3, ABCB8, EME1, DCAF8, KDM8, SLC38A2, KCNV2, AIF1L, RASGRP1, PBX3, SEPHS1, UNC119, CDC27, AQP1, SORL1, CNOT10, SLC12A5, PDE12, PMS2, EZR, PPP2CA, PTGES2, ARHGDIG, PXMP4, SLC1A4, PALM2AKAP2, ATP2A1, RPS27, CCDC166, GATB, HPS5, OSBPL2, DRGX, C1QTNF6, IQGAP3, ACTG1, ILF2, KCNH8, SLC2A4RG, SSC4D, GPAT2, GTF3C4, SAMTOR, JPH3, SHMT2, CCNE1, RALYL, CCNDBP1, RBM15, ARAP3, DPH5, AP2M1, BAALC, RTN4RL2, FRMPD1, ALB, CFAP97, CEP44, UTP23, FMNL3, CUL1, FBLIM1, EHBP1, KEAP1, PRICKLE2, FJX1, RIOX1, PAX7, ATRAID, PIP5K1B, ADHFE1, MSC, HAO1, DOCK10, GFRA3, PCCA, COG4, ELOF1, SYNC, PDZK1IP1, ARSJ, DISP1, TFB2M, PLEKHA8, RNPS1, TMEM161A, TMC7, NLRC3, DNM1L, RAB26, NDNF, STARD8, PSMD10, LONRF2, AP4E1, KATNB1, FAT4, AIMP2, ARMC6, MAPKAP1, B4GALNT4, FAM162B, LUC7L3, RET, REPS1, RSBN1, DNAJB9, RNF170, RNF111, SIK2, PEF1, DAB2, EXOC1, GRIFIN, SESN2, ADCK2, LRRC8A, TRAP1, NMUR1, HPCAL4, DCP1A, NIPAL4, FNBP4, YTHDC1, QRFP, UHRF1, MAK, HLCS, USP14, AGBL2, HYCC1, HSP90AA1, SPDEF, GRTP1, RPLP1, DCLRE1C, PRR5, R3HDM1, RPL13A, JUN, SCARB2, PARD6A, SS18L1, CACNA1D, NALF2, FAM133B, PRDM14, MVD, IRF2BP2, REX1BD, CCSER2, EIF4A2, BID, FMOD, PPP1CC, A1CF, MID1, PLBD1, MFAP3L, WIZ, ACADSB, RMDN3, UCN3, LPXN, BBS1, MVK, MFF, PCSK7, HSD17B1, NFIL3, MAP6, USP54, HPCA, TAB2, ATP5PO, FAM181B, RCCD1, SMOX, SEC23A, SLC16A2, LSMEM2, STKLD1, FEM1C, FAM78B, SMIM13, PKD1, VASN, BICD1, HDDC3, SEH1L, SRGAP3, NRTN, SIX6, TMUB2, RYBP, FHIT, ARID1A, PLP1, EPHA3, TAL1, ANTXRL, SPP2, SHOX2, CIART, CTSA, SH3TC2, PINX1, ZNF703, ZPR1, SMN1, ACAD10, VRTN, KIAA0513, SFXN4, ACAD9, PLPP6, TPGS1, FAM171A1, COL4A4, TG, ATXN7L3, CHSY1, LIPG, CNST, CSRP1, COX6A1
